Source: Rummagene, which extracts columns of genes from supplementary tables. Genes are given as human symbols even where the study used another organism, and not in the table's order.

Genes (21): AIG1, CACNA1E, CDC42EP4, CFHR5, DENND2B, EDARADD, IGSF10, KCNQ5, KIF24, LAMC1, LHFPL3, MAPK14, MBD3L5, MMP24, NCOA1, OPRL1, SETD1A, TGM5, UBD, UBE2V1, UNG
Column: v1.xml-Table_2-Gene_Symbol

Paper: PMC5786467
